Paper: PMC5039764
Gene lists read by software from the paper's tables and supplementary files (Rummagene). Names were converted to human gene symbols, whatever the organism studied; row order is not kept.

Column: ci6b00122_si_004.xlsx-Table_S3-Kinase; ci6b00122_si_004.xlsx-Table_S3-HGNC
Caption: ci6b00122_si_004.xlsx
Genes (444): AAK1 ABL1 ABL2 ACVR1 ACVR1B ACVR2A ACVR2B ACVRL1 AKT1 AKT2 AKT3 ALK ANKK1 ARAF ATM ATR AURKA AURKB AURKC AXL BLK BMP2K BMPR1A BMPR1B BMPR2 BMX BRAF BRSK1 BRSK2 BTK BUB1 CAMK1 CAMK1D CAMK1G CAMK2A CAMK2B CAMK2D CAMK2G CAMK4 CAMKK1 CAMKK2 CASK CDC42BPA CDC42BPB CDC42BPG CDC7 CDK1 CDK10 CDK11A CDK11B CDK12 CDK13 CDK14 CDK15 CDK16 CDK17 CDK18 CDK19 CDK2 CDK3 CDK4 CDK5 CDK6 CDK7 CDK8 CDK9 CDKL1 CDKL2 CDKL3 CDKL5 CHEK1 CHEK2 CHKA CHKB CHUK CILK1 CIT CLK1 CLK2 CLK3 CLK4 COQ8A COQ8B CSF1R CSK CSNK1A1 CSNK1A1L CSNK1D CSNK1E CSNK1G1 CSNK1G2 CSNK1G3 CSNK2A1 CSNK2A2 DAPK1 DAPK2 DAPK3 DCLK1 DCLK2 DCLK3 DDR1 DDR2 DGKB DGKG DGKZ DMPK DSTYK DYRK1A DYRK1B DYRK2 DYRK3 DYRK4 EEF2K EFNA2 EGFR EIF2AK1 EIF2AK2 EIF2AK3 EIF2AK4 EPHA1 EPHA2 EPHA3 EPHA4 EPHA5 EPHA6 EPHA7 EPHA8 EPHB1 EPHB2 EPHB3 EPHB4 EPHB6 ERBB2 ERBB3 ERBB4 ERN1 FER FES FGFR1 FGFR2 FGFR3 FGFR4 FGR FLT1 FLT3 FLT4 FRK FYN GAK GCK GRK1 GRK2 GRK3 GRK4 GRK5 GRK6 GRK7 GSK3A GSK3B HASPIN HCK HIPK1 HIPK2 HIPK3 HIPK4 HUNK IGF1R IKBKB IKBKE ILK INSR INSRR IRAK1 IRAK3 IRAK4 ITK JAK1 JAK2 JAK3 KDR KIT LATS1 LATS2 LCK LIMK1 LIMK2 LRRK2 LTK LYN MAK MAP2K1 MAP2K2 MAP2K3 MAP2K4 MAP2K5 MAP2K6 MAP2K7 MAP3K1 MAP3K10 MAP3K11 MAP3K12 MAP3K13 MAP3K14 MAP3K15 MAP3K19 MAP3K2 MAP3K20 MAP3K3 MAP3K4 MAP3K5 MAP3K6 MAP3K7 MAP3K8 MAP3K9 MAP4K1 MAP4K2 MAP4K3 MAP4K4 MAP4K5 MAPK1 MAPK10 MAPK11 MAPK12 MAPK13 MAPK14 MAPK15 MAPK3 MAPK4 MAPK6 MAPK7 MAPK8 MAPK9 MAPKAPK2 MAPKAPK3 MAPKAPK5 MARK1 MARK2 MARK3 MARK4 MAST1 MAST3 MATK MELK MERTK MET MINK1 MKNK1 MKNK2 MOS MST1R MTOR MUSK MYLK MYLK2 MYLK3 MYLK4 MYO3A MYO3B NEK1 NEK10 NEK11 NEK2 NEK3 NEK4 NEK5 NEK6 NEK7 NEK9 NIM1K NLK NTRK1 NTRK2 NTRK3 NUAK1 NUAK2 OXSR1 PAK1 PAK2 PAK3 PAK4 PAK5 PAK6 PASK PBK PDGFRA PDGFRB PDK2 PDK4 PDPK1 PGK1 PHKG1 PHKG2 PI4KA PI4KB PIK3C2A PIK3C2B PIK3C2G PIK3C3 PIK3CA PIK3CB PIK3CD PIK3CG PIM1 PIM2 PIM3 PIP4K2A PIP4K2B PIP4K2C PIP5K1A PIP5K1C PKMYT1 PKN1 PKN2 PKN3 PLK1 PLK2 PLK3 PLK4 PNCK PRAG1 PRKAA1 PRKAA2 PRKACA PRKACB PRKACG PRKCA PRKCB PRKCD PRKCE PRKCG PRKCH PRKCI PRKCQ PRKCZ PRKD1 PRKD2 PRKD3 PRKDC PRKG1 PRKG2 PRKX PRP4K PTK2 PTK2B PTK6 RAF1 RET RIOK1 RIOK2 RIOK3 RIPK1 RIPK2 RIPK3 RIPK4 ROCK1 ROCK2 ROS1 RPS6KA1 RPS6KA2 RPS6KA3 RPS6KA4 RPS6KA5 RPS6KA6 RPS6KB1 RPS6KB2 SBK1 SBK3 SGK1 SGK2 SGK3 SIK1 SIK2 SIK3 SLK SMG1 SNRK SPHK1 SPHK2 SRC SRMS SRPK1 SRPK2 SRPK3 STK10 STK11 STK16 STK17A STK17B STK24 STK25 STK26 STK3 STK32A STK32B STK32C STK33 STK35 STK36 STK38 STK38L STK39 STK4 STRADA SYK TAB1 TAOK1 TAOK2 TAOK3 TBK1 TEC TEK TESK1 TESK2 TGFBR1 TGFBR2 TIE1 TLK1 TLK2 TNIK TNK1 TNK2 TNNI3K TRPM6 TSSK1B TSSK2 TSSK3 TTBK1 TTBK2 TTK TXK TYK2 TYRO3 ULK1 ULK2 ULK3 VRK1 VRK2 WEE1 WEE2 WNK1 WNK2 WNK3 YES1 ZAP70
